Gene lists read by software from the paper's tables and supplementary files (Rummagene). Names were converted to human gene symbols, whatever the organism studied; row order is not kept.

Genes (9): ASXL1 CBL DNMT3A EZH2 RUNX1 SF3B1 SRSF2 TP53 U2AF1
Column: medicina-57-01043.nxml--Gene
Caption: leukemia transformation and death [49]. ASXL1 is mutated in 25% of MF patients [53,54] (**Table 1**)  Current main mutations in MPN that influence outcomes and clinical featuresASXL1EZH2DNMT3AIDH1/2SRSF2U2AF1CBLNRAS/KRASPTPNI1RUNX1TP53SF3B1

Paper: PMC8537741
